Paper: PMC12989543
Source: Rummagene, which extracts columns of genes from supplementary tables. Genes are given as human symbols even where the study used another organism, and not in the table's order.

Column: Table2.xlsx-BALF_human-Unnamed_2
Genes (889): LDHA, FCN1, ANXA5, NCEH1, ECHDC1, SLC44A4, RPL14, IFT57, BLVRB, ECM1, CBR1, NIBAN2, YWHAB, STEAP4, EIF3A, H1-2, CD82, CNDP2, FCGBP, GCN1, PSMC5, PFKL, VTN, HSPB1, HLA-DQB1, COTL1, ITGB2, CTSC, SERPINA6, SNX6, SLC3A2, STX12, S100A4, RPL7, AZU1, COPB2, GFPT1, TUBB3, FLII, C5, CFP, HP, TPP1, VEPH1, ACAA2, WDR1, ARPC3, EML4, IDH2, RAB6C, RPL10A, ILF3, APOA2, PSMB3, RSPH4A, ITIH1, GPD1L, AK7, VDAC1, PLTP, DPM3, PRDX2, CRYM, COASY, TWF2, GNAS, CFAP52, VWF, TPR, ARHGEF1, PGAM1, PSMD6, PTPN6, TMEM205, NAPSA, CYBA, CTSD, SERPINA1, KATNAL2, DMBT1, ATP5MK, GYG1, ADIPOQ, CDHR3, MTHFD1, PZP, ICAM1, RNPEP, ATP5PO, IDO1, PSMB2, AFM, FCN3, KLKB1, PFKP, UQCRB, ST18, CACNA2D2, CAND1, ATP5PD, HLA-DRB1, PAFAH1B2, SULT1A1, RNASE3, RAB2A, ZG16B, CORO1C, OLFM4, IFIT1, UBR4, TPM3, GAPDH, SLC25A5, SERPINB1, SERPIND1, ASS1, DNAJB13, FLNB, PGM2, TYMP, AP2A1, SAA4, IQCE, PDIA6, FCER1G, CLIC1, RPL3, ACTR3, SEC61B, MASP1, COX7A2, PLAUR, BCAP31, GOT1, LMNB1, IFT22, PFN2, LRRC57, SPACA9, ITGA2B, C3, SMIM22, ALDOA, RPS18, B2M, ACLY, LSP1, EEF2, CES1, VNN2, TF, C1QC, ANXA11, CPN2, PSME2, TMC5, TCIRG1, PAFAH1B1, NIT2, MYL6, ARHGAP1, PSMB7, PYGL, ADH5, PSMD1, CCT2, CAB39, APOC1, TUBB8, SDCBP, FN1, PFN1, CAPZA2, MTCH2, PNP, CTSH, TPCN1, QSOX1, AGT, APOBR, FGB, EIF2S1, NSF, NHERF2, TBXAS1, MAPK7, DNAH9, RAN, MUC1, IFT172, SCARB2, MMP8, PON1, SPTB, GNG12, LAMB3, LDLRAD1, APEH, F9, RPL11, POR, C8A, HLA-DRA, COX6C, NCF4, CFHR1, DNAJA2, PDIA3, CALR, CD9, LAP3, GLUD1, CAPNS1, CP, RACK1, ANXA6, MAP2K2, CLTC, ACTB, GNG5, EHD1, RPS11, HBA1, CLU, ARHGDIB, EFEMP1, OTUB1, RRAD, WFDC2, TGFBI, SNTB1, RPS2, ATP5MF, PRKCD, GCA, PLS1, BPNT1, TMT1A, ADIRF, SLC25A11, C7, S100A10, RTN4, CYRIB, PSMA3, RHOG, BPI, NHERF1, COPG1, ARHGAP9, SERPINF1, FERMT3, PDCD6IP, HSP90AB1, NME5, GC, RPL28, C2, PSMC3, C1R, MUC4, CPM, PHB1, ZNF292, S100A11, TALDO1, CCT5, DNAH5, PSMB1, ARPC1B, DIAPH1, GSTK1, GNGT2, RPS5, F5, ATL3, HSD17B11, RPL27A, XRCC6, S100A8, MBOAT7, LCP1, KIF21B, GPX4, RPL23A, TSPAN1, HSP90AA1, SUN2, CLIC6, ITGAM, SFTPC, CAPZA1, IDH1, CD36, SERPINC1, HPX, TUBB6, TNC, RPLP2, EIF3L, SECISBP2L, CFB, RPS24, TAP2, CD53, RECQL, ACO2, POLR1A, ARF5, ITGB3, CORO7, CFAP54, RPL35A, HSPA4, HSPH1, LMNA, CIB1, FBLN1, AMBP, RARRES1, MYO1B, HLA-DRB5, ITIH3, CKAP4, ETF1, ANXA3, RPL4, C1S, MPO, GLIPR2, GBP1, ALOX5, SERPINF2, PSG6, EIF4A2, PCBP1, VIM, STAT1, GLTP, USO1, AKR1A1, MMP9, SNX2, STX7, LYPLA1, ERAP1, NQO1, C4B, CYBB, TSN, PROM1, CRTAC1, TKFC, GSN, AK8, APRT, ACSL1, DYNC1H1, CSTB, CYC1, HADHA, ATP5F1A, LDHB, IQGAP2, CACYBP, APCS, ROPN1L, YWHAG, DNM2, RPS26, HPCAL1, PSMB9, RPL10, MDH1, KPNB1, SQOR, COMT, GART, UCHL3, HK1, MYO5B, PLAA, SUSD2, MCEMP1, MYO1D, ISG15, YWHAQ, CAPG, PARK7, IMMT, ORM2, RPS3, RNH1, RAB8B, MUC5AC, WARS1, S100A12, HSP90B1, PARVG, ITGAL, PLEC, FGA, CIT, P4HB, DSTN, PSMD11, MYT1, VASP, HNRNPU, NAGK, PHGDH, EPX, GPI, CSK, CFI, MSN, MBL2, SLC25A1, PROS1, TMED9, GALK1, RPS15A, LYPD2, CFL1, HNMT, TLR2, CANX, APOC2, TXN, ACTN1, ALDH2, DNAJA1, RPS8, AGR2, ANPEP, NAPA, GNB1, CYB5R1, EHD4, COX5A, PSMB4, LGALS3BP, PAFAH1B3, LTA4H, S100A9, CAPN1, STOM, ITPA, PLP2, LRP8, KNG1, RPS20, ITGB1, ARPC2, TECR, HSPA8, SYNE2, BANF1, BPIFA1, MPDU1, ADSS2, PSMA6, PSMC2, PHB2, RPS23, PSMA7, LYZ, MYH9, RPN1, MRC1, CAP1, CDC37, MIF, DYNLT1, XPO1, HBD, VPS35, EIF3E, ITGAX, MMRN1, CD177, ELANE, APOL1, ACTR2, GPX3, GPD1, IST1, PRDX3, SLC25A24, DNAJC5, S100P, ATP6V1H, SEC31A, SLC34A2, GDI2, STAT3, H1-5, LCN2, ARF4, RPS14, GSTO1, CAPZB, JCHAIN, HABP2, PSMC4, DECR1, AHNAK, C1QB, ITIH2, ESYT1, PSMA2, TFRC, MUC5B, HVCN1, ELMO1, EPHX1, TEKT1, IFT27, DNAH3, PCYOX1, NANS, ARL6IP5, MARCO, NKD1, TKT, NPC2, LGALS9, CCDC170, LAMP1, TGM2, PRKDC, PGLS, TPI1, LGALS3, GPRC5A, IQGAP1, LRP1, LTF, PODXL, HRG, RPL17, COPA, MX1, RPS3A, SAA1, GANAB, F2, MVP, PRDX5, TRPV2, SPTBN1, F13A1, UGP2, ALDH3B1, EIF3B, RPL13, CAPN2, STT3B, LYN, GPX1, A2M, RPL6, CYB5R3, EEF1G, COX4I1, VARS1, TTR, PGK1, DDAH2, ARCN1, PSMB8, CDA, DPP3, TAGLN2, HSPA5, ATP6V1A, MYOF, LUM, AGL, FKBP15, LMAN2, UBA1, CLIC4, XRCC5, C8B, C6, S100A6, LPL, APOC3, NT5E, CPB2, IMPDH2, NME9, PRTN3, HADHB, F12, ALOX5AP, CTSB, PPFIA2, ALDH9A1, MACROH2A1, THEMIS2, TMSB4X, ATP6V1B2, LAMTOR1, CFAP57, STXBP2, ATRX, AK1, C4BPB, BID, CRYZ, ZMYND10, COX5B, SCGB3A1, MLF1, ASAH1, APOA4, VAT1, MLEC, FBP1, UNC13D, PGD, PGLYRP2, DCD, C1QA, ACTG1, ABHD14B, AHCY, DYNC1I2, PLG, CDC42, SLC4A1, ANXA7, CYB5A, FCN2, PLS3, SRI, ACO1, KRT1, IGFALS, ARPC4, SFTPB, BSG, CPNE1, HLA-DPA1, NPEPPS, VTA1, CD44, RPS6, RPL18, FCGR2A, LXN, CD81, HADH, ENO1, MNDA, AHSA1, RPL8, PSMA1, RSPH9, VCP, FASN, WASHC5, LPA, VCL, RSPH1, SFTPD, EIF4A1, PSAP, SEMG1, CPN1, PLIN3, CAMP, RAB7A, SCFD1, GNG10, THBS1, RPL15, ALPL, TRIM54, TAF6, GSTP1, RPL38, BASP1, MTDH, ARL8A, ARRB1, AHSG, TUFT1, TACSTD2, SNX3, PTGES3, ATIC, NCF2, SERPING1, SLC44A2, CD5L, PSMA5, CCT7, RUVBL1, GNAI3, SELENOP, RAC1, CSE1L, ALOX15, RPL12, PGM1, SCGB1A1, PTPRC, SEMA3F, SERPINA3, COPB1, CKB, ITIH4, ACTBL2, PRDX1, AP1G1, MAP2K1, PIGR, CORO1A, HK3, TUBB, CD47, CTSG, PADI4, NAP1L1, CS, EZR, STARD10, LRG1, ALDH1A1, P2RX4, FOLR1, UGDH, DAD1, CABYR, PSMD2, NUCLEOLIN, VAMP8, CFH, FRAS1, CCT3, BLVRA, RAB10, ANXA1, RPS9, CAPS, RBBP9, SLC15A2, PPIA, DYSF, YWHAE, PUDP, RPL5, CD59, STT3A, DHRS2, NCKAP1L, DPYSL2, APOA1, LAMTOR2, PDXK, HLA-B, RIPK4, PKM, TUFM, FLOT2, H1-3, PSMB10, BPIFB1, TPPP3, ARHGAP18, EPRS1, IGFBP3, HNRNPK, LGALS1, SERPINB3, RPS4X, SELENBP1, GPD2, PPIB, TCP1, PRDX6, GNAI2, C4A, RPS27, NAMPT, ARHGDIA, APOE, ALDH3A2, PPP2R1A, CCT6A, MYH14, APOH, CHMP4B, MT-CO2, SAMHD1, PRG2, FGG, MME, TLN1, DBNL, APOD, PSMA4, CHCHD3, HNRNPM, VPS29, ANKFY1, CCT4, GSR, C8G, ATP5PF, SERPINB6, SPAG6, NAE1, A1BG, H4C1, RUVBL2, TMC4, APOB, FLNA, HPR, FBXW9, PF4, C4BPA, YWHAH, BPIFB2, SPCS2, PSME1, APPL2, CFAP77, APMAP, RPL7A, CORO1B, BAX, CRIP2, NIBAN1, RAB14, ATP5F1B, CACNA1F, YWHAZ, ANXA4, HBB, PTGR1, GCC2, CD163, RAP1B, C9, RTCB, ITSN2, SLC4A1AP, MUC16, ATRN, NUTF2, ACTN4, PTPRJ, ATP5MG, TMEM109, CMPK1, RPS6KL1, H3-7, UQCRC2, SLC35A5, DNAJA4, CAT, DNAI2, EML2, DPP7, CXCL17, ORM1, AGR3, CLIC3, PPA1, SLC39A7, KCTD12, SLPI, DCPH1, DYNC2H1, PRSS8, PTBP1, MYCBP, HLA-C, ATP1B1, ADH7, HLA-DMB, CD14, LMAN1, G6PD

Column: Table3.xls-MSdataCFvCon-Gene_names
Genes (903): YWHAE, YWHAH, YES1, PHB2, SCEL, TXN, VIM, GFPT1, MYH9, TPPP3, S100A6, YWHAZ, GGT1, MUC5B, SDCBP, LYN, MVP, RPS3A, CAND1, SUCLG1, RTCA, CALML5, RAB5C, GLG1, EIF3D, RPL32, SRC, PSMB6, RPL6, PSMD13, GSR, CHMP2A, PEA15, CYC1, EVPL, B3GNT6, IFI16, MYO1C, STOML2, HINT1, BAIAP2, HSP90AA1, NDRG1, TCP1, HMGB1, HK1, FLNB, INPP4B, KLK11, PKM, PSMC4, LAP3, SERPING1, ACSL3, BLVRB, HLA-DMA, VPS35, PSCA, SERPINB3, QSOX1, LMNB1, TRIM41, HSP90AB1, UPK1B, ABI1, TSN, PRKCSH, HNRNPU, RDH10, RAB1B, ACLY, RACK1, CYFIP1, PSMD1, SLC6A14, GANAB, PDXK, CD109, HNRNPA2B1, PSMB5, PROM2, PLS1, HNRNPM, ITIH4, VPS28, SQOR, EXOC3L4, TPM4, CP, LGALS3, AKR1A1, GPI, FAF2, MUC13, VCL, TLN1, PPL, NHERF2, YARS1, ATP5F1B, ADGRF1, LTF, EIF3A, DSTN, GALNT7, PRDX5, PSMD5, YWHAB, RAB14, CXCL1, PSMB2, TGM2, ANXA4, ICAM1, LRRC59, ACTR3, RPS6, FN1, NT5E, CD44, COX6C, ABRACL, CX3CL1, ACTBL2, PTGFRN, TSPAN6, CEACAM7, SHMT2, RNH1, HLA-C, ACOT7, RCN1, HSD17B12, CCT6A, GDI2, RTCB, CAP1, RAB18, OGDH, TFRC, NDUFS2, DSC1, CHMP4B, CTTN, IL1RN, HP, COPS4, CES1, GIPC1, CSF1, NHERF1, FUT6, STEAP4, GAA, CXCL5, CXCL17, CKB, ENPP3, RPS2, ITPR3, RPS24, COTL1, APOA2, PSAP, FCGBP, ARL1, RNASE1, OLFM4, TMED2, LRPPRC, CSF3, LYPD2, FLOT1, HSPE1, CFI, CEACAM5, LAMA5, IQGAP1, HNRNPH3, CNN2, CASP14, HSP90B1, LMAN2, ATP6V1A, PSMA3, SERPINB1, CNP, MDH2, KPNB1, GRN, MYH14, PSMB8, TMSB4Y, ANXA5, MIF, DLD, SLC25A11, RDX, SORD, H3-7, MSLN, THBS1, IDH3A, CAPZA2, COPB2, CFAP97, PRDX3, IGFBP7, TWF2, TGFBI, KARS1, MMP9, RPN2, HSPA8, NQO1, B3GNT7, SDF2, MAN2A1, PRSS8, TSG101, AGR2, HMGN1, CXCL16, SLC16A10, FRK, STXBP2, ST6GALNAC1, PSMD6, MTCH2, KRT18, DHRS7, EIF3M, PFN1, AGRN, KRT19, IGFBP3, RPL4, HNRNPK, RPL7, GOT1, CNDP2, AKR1C2, PARK7, SLC44A2, RPS7, GNB2, RPL8, TYMP, HNRNPA3, ALPL, TNFRSF10C, SLC25A6, COMT, SERPINH1, PPA2, CARHSP1, RPL10A, STATH, PRH1, DSG1, AHNAK, KHDRBS1, ARCN1, MT-CO3, FARSA, ECH1, NUCLEOLIN, GAPDH, DNPEP, MCU, ARHGAP1, RPLP2, HNRNPC, SLC25A3, HNRNPA0, TUFM, MUC4, EPS8L1, VMO1, PYGB, CFL1, MRC2, PAICS, SLC34A2, ARPC2, CTSB, STK24, PPA1, PLS3, UQCRB, RPSA, MARCKS, ATP5F1C, B2M, MARCKSL1, HNRNPL, CCT4, RBP1, ENTPD3, ATP5PD, TNC, BASP1, GMDS, DLST, EIF4A2, ATP12A, C2, ALCAM, HNRNPH2, CCN2, G6PD, LAMC2, TMED10, ATP2A2, YWHAQ, ATP5MK, GLUL, CSNK1G1, GPD2, TF, TUBA4A, LRG1, AP2M1, MUC7, S100P, PODXL, H1-5, YWHAG, AQP5, HNRNPH1, UBA1, SNRPD2, S100A9, ARPC1A, ITGB1, C1QBP, RPL5, CDC42, SPTAN1, AK1, ATP5PB, KRT9, VPS37B, PSMB3, RPS3, HMGA1, MSN, OLA1, RPL17, ATL3, RANGAP1, GNAQ, ECM1, P4HB, APLP2, SLC44A4, TSPAN1, SLC26A4, CAPNS1, UQCRC2, DHCR24, HMOX2, CTSD, AIMP1, ARHGDIA, OTUB1, NCKAP1, RPL31, ATP6V1E1, RPL38, IPO5, CAPZA1, PPP1R7, DNAJC3, DNM2, CAB39, EPPK1, PSAT1, COX5A, VWA5A, CSE1L, TUBB, PSMB9, TPM3, OSBP, B4GALT1, KRT1, CLU, DNAJA1, SLC39A7, VDAC1, VPS39, NDUFA10, SRPX2, TMED7, MTPN, RPIA, CHCHD3, PON2, MYL6, AKR1C3, PRSS23, RPLP1, S100A11, GNG10, HINT2, FLOT2, PGM2, NSF, SOD1, DPP3, RARRES1, MDH1, RHOG, SERPINB5, RPS13, F3, MT-CO2, PPIB, WFDC2, GLRX, OCIAD2, CLTC, ACTN4, ADH5, ECHS1, INS, VAPA, TM9SF2, NONO, NAGK, RALA, SCGB1A1, PPIA, LIMA1, NUP155, GSTK1, ECI1, TPT1, S100A2, HSPA9, LAMA3, SMIM22, STT3B, HLA-B, B3GNT3, MUC16, PSMD3, EPHX1, SHROOM3, CTNND1, AHCY, JUP, IDH1, SLC15A2, C3, COPB1, DBI, MYO6, DYNLT1, ATP5PO, PSMC5, PIGR, NNT, TMC4, CKAP4, FH, PSMA6, POR, PRDX6, EIF4A1, NDUFS3, MFGE8, LDHB, SH3BGRL, NDUFA8, RPN1, RPS11, PVR, SYNCRIP, CYB5A, TECR, CFB, H4C1, EPS8L2, CAPZB, TUBB6, PSMA5, SDHA, RPL13, RPL27, RDH14, NDUFA5, RRAS2, USO1, LMNA, LAMTOR5, PHB1, EHD4, CCT8, STOM, ELOC, EZR, HTN1, PREP, TUBB8, NARS1, EFEMP1, RPL9, KRTAP13-4, UQCRC1, ARPC3, RPL11, GNG5, LAMB1, PGD, PLEC, LYPLA2, PYGL, GLTP, RPS12, ARF6, HSPD1, SLC11A2, SMPDL3B, SUCLG2, TMC5, ST6GAL1, APOH, NPM1, PSMD12, GNAI1, GNAI2, ARPC1B, ANPEP, CD59, XRCC5, LGALS7, UBE2L3, HSD17B10, SPTBN1, ANXA1, RPL15, FSCN1, CD82, GNPDA1, FKBP4, MYO5C, TP53I3, TNFSF10, MDN1, SERPINA3, TAOK1, ARPC5L, STX3, ADAM9, SNX18, PSMB7, TPP2, PCYOX1, PDIA4, STIP1, SLK, VILL, HADHA, MX1, SMAD1, ESD, LMNB2, TRAP1, TUBA1C, HTN3, ASS1, GNG12, NDUFS1, DCD, LSM5, ATIC, PFKL, RUVBL1, RPL21, HSPG2, ASPH, MARVELD3, SCP2, TOLLIP, ATRN, ALDH5A1, BPNT1, HNRNPD, RPL7A, CORO1B, BPIFA1, MUC1, HADH, HSPA5, PSMD14, PSMC6, TWF1, NUCB2, CTSH, PDCD10, NANS, FDPS, PI3, MCF2, GNA11, NIBAN2, RAB10, PSMA4, GNAI3, HS3ST1, PDIA3, PSMB1, CRYM, DARS1, PHOX2A, UPK3BL1, RAC1, ETHE1, CD9, PDIA6, ENO1, DCXR, FABP1, ETFA, DYNC1H1, CD81, TLR2, RUVBL2, ANXA11, BPIFB1, COX6B1, ERO1A, XRCC6, RPS9, CAMK2D, HSPH1, UCHL3, RAB7A, LMAN1, GSTO1, MMP1, ADAM28, LOXL4, LAMP1, RRAS, ACADVL, HSPA4, ACTN1, RPS18, ALOX15, PTTG1IP, ARHGDIB, CLIC1, ISG15, ALDOA, CCT2, DHRS9, THRAP3, SFN, EHD1, IMMT, LGALS1, MACF1, PROM1, RPL18, LGALS3BP, SND1, CLIC4, DSP, GSN, PSMA1, LYZ, ARPC5, TCN1, ALDOC, RAB35, RCC2, ABCA13, SCFD1, TIMP1, FAM3C, MYO1B, COPG1, TOMM22, HPX, TTLL12, ALDH1A3, TAGLN2, MVB12A, CANX, GPRC5A, IMPDH2, GNB1, CAPN2, PDCD6IP, CLIC3, PSME2, LTA4H, APMAP, CTSA, PEBP1, S100A10, ARPC4, PSMD7, DHX15, TMSB4X, EPS8, PTBP1, VPS13C, CFH, CST3, SFPQ, ACAD9, UGP2, TST, CTNNA1, IDH3B, DNAJB1, GPRC5C, CAST, PXDN, ANXA3, SCARB2, CAT, ACOT9, CLCA4, EEF1G, ISL1, PNP, IL6ST, PLAU, CAPN5, MAPK1IP1L, LCN2, HSPB1, TMSB10, MSMB, ALDH1A1, VTA1, ZNF185, KYNU, NUCB1, HIBADH, S100A14, VCP, RPS8, CEACAM6, TMPRSS2, SERPINF1, ACO2, MGST1, ODAD4, ATP1B1, DECR1, RPL28, ACTR2, SRP68, SERPINA1, MYO1D, UFL1, ACTB, IGFBP2, SLPI, CSTB, RPS20, SLC3A2, RPL23, CAPS, CACYBP, FABP5, RAN, IPO7, TINAGL1, DDAH1, ACTG1, PTPRJ, LAMB3, DAZAP1, PA2G4, RTN4, EEF1B2, CTSC, ALDH9A1, MAN2B1, GLIPR2, CALR, NDUFB9, RPL10, CYB5R1, MYOF, DDX1, TACSTD2, DNAJB11, LDHA, APEX1, MTAP, COX7A2, P4HA1, CAPN1, MET, RAB21, CD14, GALNT1, WDR1, NAMPT, RPL18A, CLIC6, PRKDC, GBE1, PRDX2, LAMC1, TENM4, EML2, CRIP2, FBP1, ADAM10, HYOU1, DBNL, BCAP31, RPL3, RPL14, PRDX1, EIF2B1, CCT5, GPX1, CLCNKA, DAG1, CIB1, STIL, ANKHD1, PFKP, ATP5F1A, FAM3D, HNRNPF, AKR1B1, FBLN2, EEF2, CYB5R3, RPL30, FASN, PRPF19, S100A16, CPM, FDXR, EPOR, CEL, CKMT1A, IDH2, ATP6AP2, HLA-DMB, RARS1, ITFG1, NUDC, VDAC2, CCT7, PSMA2, PDHB, MAOA, EPB41L1, EPCAM, GSTP1, PLEKHS1, VTCN1, NPEPPS, DDOST, MACROH2A1, EPRS1, WARS1, RPS15A, COPA, TKT, PML, HADHB, PPP2R1A, ERGIC1, PRPF8, ALDH2, GNA14, FLNA, PGK1, WDR87, RRBP1, ALDH3A1, WDR77, SF3B5, CCT3, COL1A1, MGST3, PSMB4, SLC25A1, EIF3B, ZG16B, BSG, TXNDC17, KLK10, ABCD3, SLC25A24, TPI1, PSMD2, HSD17B4, PSMB10
